Paper: PMC4449150
Source: Rummagene, which extracts columns of genes from supplementary tables. Genes are given as human symbols even where the study used another organism, and not in the table's order.

Column: v1.xml-TABLE_1-Kinase
Genes (17): TEC JAK2 FLT3 CSK RET JAK3 SYK BTK LYN PLK1 FGR SRC ITK BMX EGFR BLK JAK1
